Paper: PMC3606963
Source: Rummagene, which extracts columns of genes from supplementary tables. Genes are given as human symbols even where the study used another organism, and not in the table's order.

Column: 1129-2377-14-6.pdf-4-Gene; 1129-2377-14-6.nxml--Gene_name
Caption: In Figure 1 are illustrated the representative **2**  Differentially expressed proteins identified by Q-TOF LC/MSALBUMODITIH4AATACTBAMBPAPOHSCCAANX1PTGDSIGKCHSPG2TTRPSAPNUTF2FABP5B2MS100A11RNASE2CST3S100A8
Genes (19): TTR, APOH, CST3, RNASE2, AMBP, B2M, ANXA1, ITIH4, ALB, NUTF2, S100A8, PSAP, ACTB, PTGDS, HSPG2, SERPINA1, UMOD, S100A11, FABP5
